Paper: PMC8725360
Source: Rummagene, which extracts columns of genes from supplementary tables. Genes are given as human symbols even where the study used another organism, and not in the table's order.

Column: 12951_2021_1205_MOESM1_ESM.docx-1-Primer_1
Caption: In vivo anti-mouse IgG, CD**1**  Additional file 1: Figure S1. Simvastatin shows no obvious cytotoxicity. Cytotoxicity study of SK-Hep1, LX2 and Huh7 cells treated with simvastatin at different concentrations (n = 3). Figure S2. Simvastatin inhibits the activity of HSC via LSEC. (A) The expression of KLF2 and eNOS was quantified in SK-Hep1 cells treated with indicated concentration of simvastatin for 24 h (n = 3). (B) The expression of α-SMA and collagen1 was quantified in LPS-activated LX2 treated with the supernatant of SK-Hep1 upon different doses of simvastatin treatment with or without L-NAME (n = 3). (C) The expression of CXCL16 was quantified in SK-Hep1 cells treated with the indicated concentrations of simvastatin for 24 h (n = 3). **p < 0.01, ***p < 0.001. Figure S3. Synthesis of the LSEC-targeting PLGA-PEG. (A) The synthesis process of PLGA-PEG-mannan. (B) 1H-NMR spectra of the synthesized particles PLGA-PEG-mannan. Comparing the integrated area of peak g (mannan protons) and peak a (protons in PEG), the ratio of mannose to PEG is approximately 4.5. Figure S4. Simvastatin NPs show no obvious toxicity in mice. (A) HE staining of major organs from mice with various treatments. Scale bar stands for 50 μm. (B) Body weight changes during treatment. (C) Mice blood routine test and (D) Hepatorenal function test after treatment (n = 5). n.s. = not significant. Table S1. Antibody list. Table S2. Gene Primer list for real-time PCR. Table S3. Cytokine Primer list for real-time PCR
Genes (5): KLF2, GAPDH, CXCL16, ACTA2, NOS3
